Paper: PMC4417277
Source: Rummagene, which extracts columns of genes from supplementary tables. Genes are given as human symbols even where the study used another organism, and not in the table's order.

Column: 13287_2015_Article_56.pdf-1-Gene_symbol
Genes (7): CDK1, HMGA2, CDK4, TK1, GAPDH, ITGB1, MAD2L1

Column: 13287_2015_Article_56.pdf-1-Gene_symbol_1
Genes (9): FGFR1, VEGFA, TIMP1, FN1, COL1A1, SERPINF1, PLXNA3, INHBA, IGF1R

Column: 13287_2015_56_MOESM1_ESM.doc-0-Gene_Name
Genes (54): CTNNA1, JARID2, RNASE4, ALPL, MGST1, CDC25C, JUNB, VEGFA, SERPINF1, ABCC9, BRCA1, FN1, TIMP1, KCNA1, BUB3, LAMA3, UBE2T, MMP2, CA14, NOP58, PLXNA3, SLC1A3, H2AC6, PRKD1, VWF, ABCC8, KPNA2, CCNB2, CDK4, MAD2L1, ISL1, IGF1R, HMGA2, HNRNPA1, NPM1, SNRPF, ITGB1, DTYMK, GGH, CCN6, TK1, PITX2, AHNAK, COL1A1, FZD3, INHBA, BUB1B, PDGFB, TTR, BUB1, RAMP1, MYL4, NPPA, SDCCAG8
